Source: Rummagene, which extracts columns of genes from supplementary tables. Genes are given as human symbols even where the study used another organism, and not in the table's order.

Genes (21): ECT2, NDC80, LY6K, HILPDA, RNF43, NEIL3, IGF2BP3, HJURP, CDC45, SPARC, TOMM34, UBE2T, PBK, NUF2, MELK, CFAP52, GPC3, KIF20B, CDH3, DEPDC1, KIF20A
Column: Table1.docx-0-Oncoantigen_genes

Genes (29): MICA, IFNB1, PSMB9, IRF1, HLA-DPB1, CANX, PSMB8, HLA-B, IFNA1, HLA-DRB5, HLA-F, HLA-DQA2, HLA-DQA1, TAP1, HLA-G, HLA-A, HLA-C, HLA-DPA1, MICB, TAP2, HLA-DRB1, HLA-DQB1, HLA-E, HLA-DRA, TAPBP, IFNG, CALR, IFNA2, HFE
Column: Table1.docx-1-B2M

Genes (64): CD40, CCL20, CXCL11, CD40LG, CD8B, GZMA, TNFSF13, PRF1, IL17RB, CD68, CD4, IL2RA, IL6, IL12A, IL23A, CD86, CD80, TNFSF18, CD70, CD27, TNFSF4, CCL21, TNFSF14, CCR6, CXCL13, IL12RB2, TNFRSF9, CD247, TNF, CCL2, CD28, CCR4, TNFSF10, CCL17, CCR5, CCRL2, CXCL10, CD3E, TGFB3, GZMB, IL17A, CCL5, TNFSF9, LTA, FASLG, TNFSF11, TBX21, LAMP1, TNFSF13B, CD3G, IL10, CCR10, TNFSF12, LTB, CD3D, CCL19, CCL22, TNFSF8, CXCL9, TGFB2, CD8A, ICOS, TNFSF15, CCL4
Column: Table1.docx-2-CD19

Genes (22): RELT, TNFRSF6B, TNFRSF13C, TNFRSF11B, TNFRSF21, NGFR, TNFRSF17, EDA2R, TNFRSF1A, TNFRSF11A, TNFRSF25, TNFRSF10C, TNFRSF8, TNFRSF10B, TNFRSF10D, TNFRSF12A, LTBR, TNFRSF19, TNFRSF1B, TNFRSF14, TNFRSF13B, FAS
Column: Table1.docx-3-TNFRSF10A

Genes (9): FOXP3, TGFB1, HAVCR2, CD276, VSIR, IDO1, LAG3, BTLA, TIGIT
Column: Table1.docx-4-CTLA4

Genes (7): BTLA, HAVCR2, IDO1, TIGIT, CD276, VSIR, LAG3
Column: Table1.docx-4-1_58

Paper: PMC12127191
